Paper: PMC11381445
Gene lists read by software from the paper's tables and supplementary files (Rummagene). Names were converted to human gene symbols, whatever the organism studied; row order is not kept.

Column: mmc1.docx-0-Subcutaneous_of_Zel_vs_Ghezel
Genes (18): ALB, CA5A, CCDC69, CLDN4, CPXM2, CYP51A1, DUSP26, GSTA1, IFI6, KLHDC8B, MME, PTPN4, SCTR, SNCB, TMEM72, TNNC1, TRPM2, VLDLR

Column: mmc1.docx-0-Tail_of_Zel_vs_Ghezel
Genes (7): CAV1, DUSP26, KLHDC8B, MYO18B, S100A8, SNCB, TNNC1

Column: mmc1.docx-0-Subcutaneous_vs_tail_within_Ghezel
Genes (13): APOD, BMP5, CA5A, CBS, CLDN4, CTBS, ECM1, EDIL3, FMOD, HOXC12, IFI6, OTOR, SCTR

Column: mmc1.docx-0-Subcutaneous_vs_tail_within_Zel
Genes (9): ANXA5, BTG2, CAVIN1, EGR1, HNRNPK, NUDT11, S100A8, SOCS3, SP9
